Gene lists read by software from the paper's tables and supplementary files (Rummagene). Names were converted to human gene symbols, whatever the organism studied; row order is not kept.

Genes (1411): A4GALT, ABCA4, ABHD1, ABHD2, ABHD8, ABI3, ABLIM1, ABRACL, ABT1, ABTB1, ACER2, ACER3, ACKR1, ACKR2, ACKR3, ACOT12, ACSL3, ACSL4, ACSL5, ACTA1, ACTC1, ACTG1, ACTR1A, ADA, ADAM15, ADAM22, ADAM33, ADAM8, ADAMTS1, ADAMTS10, ADAMTS5, ADAMTS9, ADAMTSL1, ADAMTSL2, ADAR, ADCY2, ADCY4, ADCY5, ADCY9, ADGRB1, ADGRB2, ADGRE1, ADGRE3, ADGRF3, ADGRL1, ADGRL4, ADIPOR1, ADNP, ADORA2A, ADORA3, ADRA2A, ADRM1, AFP, AGAP3, AGFG1, AGPAT5, AGR2, AHI1, AHR, AIF1, ALDH1L1, ALG13, ALOX5AP, ALS2, ALYREF, ANGPTL4, ANKRD1, ANKRD10, ANKRD22, ANKRD34A, ANKRD46, ANKRD54, ANKRD6, ANKRD66, ANO2, ANOS1, ANXA2, ANXA5, AOPEP, AP1B1, APBA2, APBB1IP, APLP1, APOLD1, APOOL, AQP6, AQP9, AR, AREG, ARHGAP1, ARHGDIA, ARHGDIB, ARHGEF19, ARHGEF26, ARHGEF3, ARL15, ARMC6, ARMCX5, ARPC1B, ARPC2, ARPC3, ARPC5, ARPC5L, ARSL, ARX, ASB2, ASB9, ASNSD1, ASPHD1, ATG4D, ATOX1, ATP13A4, ATP1A1, ATP1B3, ATP5PF, ATP6V0A4, ATP6V0B, ATP6V0C, ATP6V0D2, ATP6V1B2, ATP6V1C1, ATP8B1, B3GNT2, BABAM2, BACH1, BAG1, BAHCC1, BAIAP2L1, BAIAP3, BAK1, BANP, BATF3, BAZ1A, BBS10, BBS9, BCAN, BCHE, BCL11A, BCL2A1, BCORL1, BDKRB2, BICDL1, BIK, BLOC1S6, BLTP3B, BMF, BMPER, BOC, BTG3, BTK, BZW1, BZW2, C10orf90, C11orf87, C1QTNF1, C1QTNF4, C1orf162, C1orf21, C3orf52, C5AR1, C8G, CA12, CA2, CA4, CABLES1, CABP5, CACHD1, CACNA1G, CADM3, CADPS, CALHM2, CALM2, CALML6, CAMK2A, CAMK2D, CAPG, CAPN14, CAPN2, CAPS2, CAPZA1, CAPZA2, CARD10, CARD19, CARMIL1, CASP4, CBFA2T3, CC2D2A, CCDC141, CCDC77, CCDC8, CCDC80, CCKBR, CCL13, CCL14, CCL2, CCL20, CCL21, CCL25, CCL3, CCL4, CCL5, CCL7, CCN2, CCN5, CCNC, CCND3, CCNYL1, CCR7, CCRL2, CCT2, CD300LB, CD47, CD48, CD55, CD58, CD59, CD63, CD70, CD74, CD80, CD82, CD86, CD93, CDA, CDC42SE1, CDCP1, CDH16, CDH20, CDK15, CDKN1A, CDO1, CDS2, CEL, CELSR2, CEP131, CEP164, CEP20, CEP250, CERS2, CES2, CFAP210, CFAP263, CFAP70, CFL1, CFL2, CFP, CH25H, CHCHD1, CHD3, CHMP4B, CHMP5, CHP1, CHRNA6, CHST14, CIB4, CIDEC, CILK1, CIT, CIZ1, CKAP2L, CKB, CLCF1, CLCN1, CLDN4, CLDND1, CLEC14A, CLEC5A, CLEC7A, CLHC1, CLIC1, CLIC2, CLIC4, CLIP4, CLN5, CLTCL1, CNIH1, CNNM3, CNTFR, CNTN1, COL13A1, COL16A1, COL27A1, COL4A5, COL8A2, COLEC10, COLEC11, COPS7A, COPZ1, COQ7, COQ8A, CORO1A, CORO1B, CORO2B, COX18, COX6A2, COX7A2, COXFA4L3, CP, CPED1, CPN1, CPOX, CPXM2, CRACDL, CRELD2, CRIP2, CRISPLD2, CRLF3, CROCC, CRY2, CRYL1, CSF1, CSF2RA, CSF2RB, CSF3R, CSNK1A1, CSTB, CTNNAL1, CTNNB1, CTSB, CXCL10, CXCL12, CXCL14, CXCL8, CYCS, CYLD, CYP27B1, CYP51A1, CYSLTR2, CYSTM1, CYYR1, DACT2, DAD1, DAPK3, DAPP1, DAW1, DCLK1, DCTN6, DDR1, DDX17, DDX39A, DERL1, DGKD, DGKG, DHX38, DHX58, DIMT1, DIPK1B, DIPK2B, DLG2, DLL4, DMP1, DNAAF2, DNAH10, DNAH17, DNAH5, DNAJB9, DNAJC15, DNAJC25, DNAJC3, DNASE1L3, DNMBP, DOC2B, DOCK4, DPH7, DPP3, DPYS, DRAM1, DRP2, DTX2, DTX3L, DUSP11, DUSP18, DUSP6, E2F3, ECM2, ECSCR, EEF2K, EFHD2, EFS, EGF, EGFLAM, EHF, EHMT2, EIF2B1, EIF2S2, EIF3J, EIF4A1, EIF4E, EIF4EBP1, EIF4ENIF1, EIF4G2, EIF5B, ELK3, ELOC, ELOVL1, ELOVL7, EMILIN1, EML6, ENGASE, ENO4, ENOPH1, ENOX1, ENPP6, ENSA, ENTREP1, ENY2, EPB41L2, EPC1, EPHA2, EPHB3, ERBB2, ERC2, EREG, ERG, ERGIC1, ERP27, ESR1, ESRRA, ETHE1, EVA1A, EVA1C, EVC2, EXOC3L1, EXOC6, EXOSC4, EXT1, EZH2, F2R, FAIM2, FAM110A, FAM110D, FAM111A, FAM167B, FAM174A, FAM177A1, FAM178B, FAM180A, FAM193A, FAM20B, FAM234B, FAM78B, FANCC, FANK1, FAP, FAR2, FBN3, FBP1, FBXO10, FBXO21, FBXO42, FBXW4, FCAR, FEZ1, FEZF2, FFAR2, FGF18, FGL1, FGL2, FHL1, FHOD3, FIGNL1, FITM2, FIZ1, FKBP11, FLT1, FLVCR2, FMO5, FOSL1, FOXF1, FOXH1, FOXO4, FREM2, FRMPD4, FSD1, FSTL3, FXYD5, FZD6, G3BP1, GAD1, GALNT1, GALNT10, GALNT18, GALNT3, GALNT5, GAS1, GASK1A, GATA4, GATA5, GATA6, GATAD1, GBP5, GCH1, GCKR, GCN1, GDAP1L1, GDF10, GFI1, GFOD2, GFRA1, GHITM, GHR, GINM1, GK5, GLI2, GLIS1, GLP1R, GLUL, GLYAT, GMFG, GMPPB, GNA12, GNAI3, GNG11, GNGT2, GPN3, GPNMB, GPR137B, GPR3, GPR34, GPR55, GPR65, GPRC5A, GPSM2, GRAMD1A, GRAMD2B, GREB1, GREB1L, GRIN2C, GRIN2D, GRIP2, GRPEL1, GSPT1, GTPBP3, GZF1, GZMB, H6PD, HAO1, HAO2, HAPLN3, HARS1, HAVCR1, HBEGF, HCLS1, HDAC3, HDGF, HHEX, HIKESHI, HK2, HLF, HMGA1, HNRNPH2, HOOK2, HPCAL1, HPCAL4, HR, HRC, HRH2, HSD17B12, HSD3B7, HSPA5, HTR3A, HTRA3, HYAL2, HYKK, IARS2, ICAM1, ICAM5, IDH2, IER3, IFI44, IFI44L, IFIT2, IFITM10, IFRD1, IGDCC4, IGSF6, IKBIP, IKZF2, IKZF4, IL10RA, IL18R1, IL19, IL1B, IL1R2, IL1RN, IL23A, IL2RG, IL33, IL33R, IL36G, IL37, IL3RA, ILK, INCENP, INPP5D, INSIG1, INSIG2, INSYN2B, IQCE, IRF2BP1, IRF2BP2, IRS1, ITGA2, ITGA5, ITGAE, ITGAM, ITGB1, ITGB5, ITIH4, ITPA, ITPKC, ITPR3, ITPRIPL1, JADE2, JAM2, JCAD, JPH1, KANK2, KANK4, KANSL1L, KAZN, KCNC4, KCNE3, KCNJ2, KCNJ5, KCNK3, KCNQ3, KCP, KCTD1, KCTD10, KDM4B, KIAA1614, KIAA1755, KIF7, KIFC3, KIRREL1, KITLG, KLF11, KLF15, KLHL13, KLHL36, KLK1, KLKB1, KRT17, LAMA2, LAMB2, LAMC2, LAMC3, LAMTOR3, LAP3, LARGE1, LARS2, LBH, LCLAT1, LCP1, LCP2, LCT, LDB1, LETM1, LGALS3BP, LGALSL, LGR4, LHFPL6, LIF, LIMA1, LIMK1, LIMS1, LIMS2, LMBRD1, LMCD1, LMO2, LNPK, LNX2, LPAR6, LRFN2, LRG1, LRIG3, LRP5, LRRC25, LRRC59, LRRC8C, LSM6, LST1, LTB4R, LTBP4, LUZP2, LY6E, LY6G6C, LYN, LYPLA1, LYVE1, LYZ, MAGEB18, MAGEF1, MAGI1, MAL2, MALL, MAMDC2, MAML3, MAMLD1, MAN1A1, MANBAL, MANF, MAP1B, MAP2K3, MAPDA, MAPKAPK3, MAPRE1, MAPRE3, MARCHF9, MCAM, MCEMP1, MCFD2, MCL1, MDFI, ME2, MECOM, MED10, MEFV, MEMO1, MEPCE, METTL1, METTL25B, MGAT2, MGAT4C, MIB2, MICAL2, MICOS10, MKLN1, MLLT11, MMP1, MMP12, MMP2, MMRN2, MPIG6B, MPP2, MRAP, MRAS, MRC1, MRPL17, MRPL42, MRPL47, MRPS31, MRPS6, MS4A7, MSL1, MSN, MSTO1, MT-ND2, MTHFD1L, MVD, MX1, MX2, MXRA8, MYCT1, MYL12A, MYLK, MYO1C, MYO1E, MYO3A, MYOF, MZF1, MZT1, NAA10, NABP1, NANS, NAP1L3, NAPB, NAPG, NARS1, NCF2, NCF4, NCOA1, NCR3LG1, NDFIP2, NDRG1, NDUFA2, NDUFAF2, NDUFB5, NDUFB6, NEK6, NEO1, NFIX, NFKBIB, NHP2, NIBAN1, NIFK, NIP7, NIPA2, NIPAL2, NIPAL4, NISCH, NKX2-5, NLGN3, NLRP1, NMI, NOCT, NOPCHAP1, NOS3, NPAS4, NPL, NPR2, NPRL3, NPTX1, NR1D2, NR3C1, NR3C2, NRG2, NRIP3, NRXN2, NT5DC1, NUDT9, NUP210, NXN, NXPH3, NYNRIN, OAS3, OASL, OCLN, ODAD1, ODC1, OLFML1, OLR1, OPHN1, OSBPL10, OSM, OSMR, OSR1, OSR2, OSTF1, OVGP1, P2RX3, P2RY12, P2RY13, P2RY2, P4HA3, PALM3, PALMD, PAMR1, PAOX, PAQR5, PAQR8, PARP14, PARVG, PATJ, PATZ1, PBX3, PCDH17, PCDH18, PCED1B, PCMTD2, PCSK6, PCSK7, PDCD10, PDCL3, PDE4A, PDE4B, PDE4D, PDE6H, PDGFA, PDGFD, PDGFRA, PDGFRL, PDLIM4, PDLIM5, PDRG1, PEA15, PECAM1, PER2, PER3, PFKFB2, PFKFB3, PFKP, PFN1, PGAP1, PGPEP1, PHC2, PHF8, PHKA2, PHLDA1, PHYHD1, PIAS4, PIK3CB, PIK3R1, PIP, PIP5K1B, PITRM1, PKIB, PKIG, PKNOX2, PKP2, PLA2G4E, PLA2G7, PLAC1, PLAU, PLAUR, PLB1, PLCL2, PLEK, PLEKHG3, PLIN5, PLK3, PLOD3, PLP1, PLS1, PLXNB2, PMEPA1, PMPCA, PNP, PNPLA2, POLR3D, POT1, POU2F2, POU6F1, PPA1, PPID, PPIF, PPM1H, PPP1R1A, PPP1R8, PRDX6, PRELID1, PRELP, PRKAA2, PRMT1, PRMT2IP, PROCR, PROSER2, PRR12, PRRC1, PRSS23, PRSS56, PRSS57, PSD, PSD2, PSMA5, PSMB3, PSMB6, PSMC4, PSMD12, PSMD14, PSMD2, PSMD6, PTGDS, PTGER2, PTGES, PTGFRN, PTH1R, PTK7, PTP4A1, PTPDC1, PTPN12, PTPN21, PTPN22, PTPRN, PTPRN2, PTPRQ, PTPRS, PVR, QRFP, QSOX1, QSOX2, RAB13, RAB1A, RAB20, RAB30, RAB6B, RAB7B, RAC2, RAD1, RAD9B, RADIL, RALB, RAMAC, RAMP3, RANBP1, RANGAP1, RAP1B, RAP2A, RAPGEF4, RARG, RARRES2, RASD2, RASGEF1A, RASGRP2, RASGRP3, RASL10B, RBFOX3, RBM18, RBM8A, RCAN1, REEP1, REEP3, RELA, RELB, RELT, REM2, RFLNB, RFX8, RGCC, RGL2, RGMA, RGMB, RGS18, RGS6, RHBDL3, RHEB, RHOC, RHOD, RHOU, RHOXF1, RIC3, RIMS2, RIPK2, RMND5A, RNASE4, RNASEL, RND1, RNF121, RNF144B, RNF20, RNF213, RNF216, ROMO1, ROR2, RPL22L1, RPRD2, RRAS2, RRM2, RSAD2, RTP4, RXFP1, RYR1, S100A11, S100A2, S100A9, S100P, S100PBP, S1PR1, SACS, SALL2, SAMD1, SAMSN1, SANBR, SAP130, SAR1B, SARDH, SARM1, SARNP, SART3, SASH3, SCARA5, SCARF2, SDC1, SDC4, SDF2L1, SEC11C, SEC13, SEC16B, SEC23B, SEC24D, SEC31B, SEC61B, SEC61G, SELENOP, SELENOS, SELL, SELP, SEMA3F, SEMA4C, SEMA6C, SEMA7A, SERINC1, SERINC2, SERINC3, SERP2, SERPINA1, SERPINB10, SERPINB2, SERPINE1, SETMAR, SF1, SFMBT2, SFRP1, SFXN3, SGCB, SGMS1, SH2B1, SH2D5, SH3BP2, SH3YL1, SHANK1, SHD, SHMT2, SIDT1, SIGIRR, SIMC1, SIN3B, SKI, SLA, SLAMF6, SLAMF9, SLC11A1, SLC16A12, SLC16A6, SLC17A9, SLC1A1, SLC1A3, SLC1A4, SLC20A1, SLC25A13, SLC25A14, SLC25A16, SLC25A37, SLC25A43, SLC25A46, SLC25A5, SLC27A1, SLC2A1, SLC2A4, SLC30A1, SLC30A3, SLC30A7, SLC31A1, SLC34A2, SLC35B1, SLC35E4, SLC35F2, SLC35G2, SLC39A12, SLC39A14, SLC40A1, SLC41A2, SLC43A1, SLC45A3, SLC46A2, SLC46A3, SLC4A10, SLC5A6, SLC60A1, SLC66A1, SLC66A3, SLC6A12, SLC7A1, SLC7A5, SLC7A7, SLC8A3, SLC9A6, SLCO2A1, SLIRP, SLITRK2, SMAD7, SMIM3, SMO, SMOC2, SMOX, SMPDL3A, SMTN, SMTNL2, SNAP25, SNRPA1, SNRPF, SNTB1, SNX10, SNX25, SOD2, SORBS3, SPCS3, SPI1, SPINDOC, SPINK5, SPINT1, SPOCK2, SPON1, SPOP, SPRY1, SPRYD3, SPRYD7, SPTAN1, SPTLC2, SPTSSA, SRC, SRGN, SRP54, SRPK3, SRRM3, SSC5D, ST3GAL2, ST6GALNAC4, ST6GALNAC5, STAC2, STAMBP, STARD6, STIM1, STK38L, STX11, STX4, SULF2, SUSD2, SWAP70, SYAP1, SYCP3, SYNE1, SYNPO2, SYT12, SYT16, SYT6, SYT7, SYT9, SYTL2, SYVN1, TAF4, TAF9, TAFA4, TAGLN, TAGLN2, TAP1, TAPT1, TAX1BP3, TBCEL, TBX2, TCAP, TCF21, TCF23, TCF7L2, TCIRG1, TDRD6, TEAD4, TEF, TEK, TENT4A, TENT5B, TESPA1, TET3, TEX264, TF, TFAP2C, TGFBR2, TGM2, TGM3, THAP8, THBS2, THBS3, THRA, THRB, TIAM2, TIGAR, TIGD5, TIGIT, TIMM17A, TIMP1, TJP2, TKT, TLL1, TLN2, TLR4, TLR5, TM4SF1, TM4SF18, TMBIM1, TMCO1, TMED5, TMEM106C, TMEM119, TMEM130, TMEM150B, TMEM150C, TMEM156, TMEM165, TMEM178A, TMEM208, TMEM214, TMEM230, TMEM232, TMEM236, TMEM255B, TMEM26, TMEM63B, TMEM82, TMEM86A, TMEM94, TMOD1, TNC, TNFAIP3, TNFAIP6, TNFRSF12A, TNFRSF1A, TNFSF9, TNIK, TNIP3, TNRC18, TOMM40, TOR3A, TPI1, TPM1, TPM2, TPM4, TPST1, TRANK1, TRAPPC2, TRAPPC4, TRAPPC6B, TREM1, TRERF1, TRIB3, TRIM22, TRIM25, TRIM29, TRIM46, TRIM65, TRIM72, TRIML1, TRMT9B, TRNAU1AP, TSHR, TSPAN13, TSPAN6, TTC34, TTLL7, TTYH2, TUBA1C, TUBB, TUBB3, TUBB6, TVP23B, TWF1, TXN, TXNDC9, TXNRD1, TYK2, TYROBP, UAP1, UBE2A, UBE2D3, UBE2G1, UBE2N, UBE2O, UBE2V1, UBE2V2, UGGT2, UNC45B, UNC5A, UPK1B, USH1C, USO1, USP12, USP14, USP19, USP21, VAMP7, VASH1, VASH2, VASP, VCL, VDR, VEGFC, VIL1, VLDLR, VMP1, VPS37A, VPS45, VRK2, VWF, WARS1, WDFY4, WDR1, WDR46, WDR91, WNK2, WNT1, WNT7A, WNT9A, XAF1, XG, YLPM1, YOD1, YPEL5, YRDC, YWHAB, YWHAE, YWHAH, ZBTB16, ZFP64, ZFYVE28, ZMPSTE24, ZNF140, ZNF180, ZNF23, ZNF275, ZNF311, ZNF331, ZNF34, ZNF395, ZNF48, ZNF483, ZNF496, ZNF501, ZNF503, ZNF554, ZNF575, ZNF592, ZNF593, ZNF621, ZNF630, ZNF646, ZNF777, ZNF821, ZNF827, ZPR1, ZSCAN23, ZSCAN26
Column: 12864_2017_4084_MOESM6_ESM.xlsx-Figure_3-Unnamed_0
Caption: comparison of the two contrasts “luteolysis over antigestagen” vs. “mid-gestation over antigestagen” (Fig. 4), 3**6**  Venn-diagrams, combined results for Figs. 3 and 4. An overview of overlapping genes commonly expressed between the selected contrasts: (contrast 1) “luteal regression over luteolysis” and (contrast 2) “mid-gestation over antigestagen”, or (contrast 1) “luteolysis over antigestagen” and (contrast 2) “mid-gestation over luteolysis”. There are separate lists for each set threshold: genes expressed solely in either of the contrasts, and genes commonly expressed in both contrasts. (XLSX 67 kb)

Genes (72): ADGRG7, ANO5, AOC1, ATP2A3, B3GALT6, BAP1, BMP5, C16orf46, CCDC134, CCDC172, CCDC3, CCNF, CD83, CEMIP2, CITED1, CLCN1, CMTM6, CSRNP3, DCHS2, DNAJA2, ELL2, ELOVL4, ESM1, FAABTP, FAM110B, FAM43A, FKRP, FOSL2, FREM2, FZD5, GCLC, GINS4, HACD3, HJURP, HNF4A, KIF5C, KLHL21, MAP3K9, MIEF2, MMRN1, MRC2, MT-ND2, MTFR2, NFIL3, NT5E, PCLAF, PCSK1N, PDSS1, PFKFB4, PLEKHM3, PLK1, PTH2R, RASEF, SAXO6, SH2D6, SLC11A2, SLC31A2, SORT1, STK3, TBL2, TFRC, TMEM163, TMEM204, TMEM65, TNFRSF11B, TNNC1, TPBG, TRIM63, TRPC4, UBE2C, UGT1A6, XK
Column: 12864_2017_4084_MOESM6_ESM.xlsx-Figure_3-Unnamed_1

Genes (10): ADM5, ASCC2, C5AR2, CYP17A1, DEPP1, SULT1E1, TMEM267, TTC9, ZFYVE27, ZSWIM4
Column: 12864_2017_4084_MOESM6_ESM.xlsx-Figure_3-Unnamed_2

Genes (243): ABCA4, ADAM33, ADAMTS10, ADAMTSL2, ADCY2, ADGRB1, ADGRB2, ADGRF3, ANGPTL4, ANKRD6, APBA2, AR, ARHGEF26, ARX, ASB2, ATP6V0A4, BAHCC1, BAIAP3, BCAN, BCHE, BMF, C1QTNF4, CABP5, CACNA1G, CADPS, CALHM2, CAPS2, CARMIL1, CBFA2T3, CC2D2A, CCDC77, CCDC8, CCL25, CCN5, CDH16, CDK15, CEL, CELSR2, CEP250, CFAP70, CIT, CLCN1, CLHC1, CLTCL1, CNTN1, COL16A1, COL27A1, COL4A5, COL8A2, CORO2B, COX6A2, CPN1, CPXM2, CRISPLD2, CROCC, CXCL12, DACT2, DLG2, DNAH10, DNAH5, DRP2, ECM2, EGF, EGFLAM, EHF, ENGASE, ENO4, ENOX1, ENPP6, EPHB3, ESR1, FAIM2, FAM178B, FAM180A, FAM78B, FBN3, FEZ1, FIGNL1, FOXH1, FREM2, FRMPD4, FSD1, GAD1, GALNT10, GAS1, GATA5, GCKR, GDF10, GK5, GLI2, GLIS1, GLP1R, GLYAT, GPNMB, GREB1, GREB1L, GRIN2D, GRIP2, HRC, HTR3A, HYKK, IFI44, IFI44L, IFIT2, IFITM10, IKZF2, INSYN2B, JADE2, KANK4, KCNJ5, KCNQ3, KCP, KIAA1614, KIAA1755, KIF7, KLF15, KLHL13, KLKB1, LAMA2, LCT, LGALSL, LRFN2, LRIG3, LTBP4, LY6G6C, MAMDC2, MDFI, MGAT4C, MPIG6B, MPP2, MX1, MX2, MXRA8, NEO1, NFIX, NPTX1, NR1D2, NRXN2, NYNRIN, OAS3, OASL, ODAD1, OSR1, OSR2, OVGP1, P2RX3, PALM3, PCED1B, PCSK6, PDE4A, PDGFRA, PDGFRL, PER2, PER3, PGAP1, PKNOX2, PLB1, PLIN5, PLP1, PLS1, PRELP, PRKAA2, PRMT2IP, PROSER2, PSD, PSD2, PTGDS, PTH1R, PTPRN2, PTPRQ, RAB30, RAD9B, RARG, RASD2, RBFOX3, RFX8, RGMB, RGS6, RHOU, RHOXF1, RIMS2, RNASE4, RNF213, ROR2, RSAD2, RTP4, RXFP1, SARM1, SCARA5, SEC16B, SELENOP, SH3YL1, SHD, SIDT1, SLC1A3, SLC2A4, SLC30A3, SLC34A2, SLC60A1, SLITRK2, SMTNL2, SPOCK2, SPON1, SRRM3, SSC5D, SUSD2, SYCP3, SYNPO2, SYT9, TCAP, TCF21, TEF, THBS2, THBS3, TLN2, TLR5, TMEM119, TMEM232, TMEM236, TMEM255B, TMEM82, TRANK1, TRERF1, TRIM22, TRIM29, TRIM46, TRIML1, TSHR, USH1C, VIL1, VLDLR, WDFY4, XAF1, XG, ZBTB16, ZNF275, ZNF501, ZNF503, ZNF575, ZNF630, ZNF821, ZSCAN23, ZSCAN26
Column: 12864_2017_4084_MOESM6_ESM.xlsx-Figure_3-Unnamed_4

Genes (30): ADGRG7, AOC1, BMP5, C16orf46, CCDC172, CCDC3, CCNF, CD83, ELOVL4, ESM1, GINS4, HJURP, MMRN1, MT-ND2, MTFR2, NT5E, PCLAF, PDSS1, PFKFB4, PLK1, PTH2R, SAXO6, STK3, TFRC, TMEM163, TMEM204, TMEM267, TNNC1, UBE2C, UGT1A6
Column: 12864_2017_4084_MOESM6_ESM.xlsx-Figure_3-Unnamed_5

Genes (573): A4GALT, ABHD1, ABHD2, ABHD8, ABI3, ABRACL, ACER2, ACER3, ACKR1, ACKR2, ACOT12, ACSL3, ACSL4, ACTA1, ACTC1, ACTG1, ADA, ADAM8, ADAMTS5, ADAMTS9, ADGRE1, ADGRE3, ADGRL4, ADORA2A, ADRA2A, AFP, AGFG1, AGR2, AIF1, ALOX5AP, ANKRD1, ANKRD22, ANKRD34A, ANKRD66, ANO2, ANOS1, ANXA2, ANXA5, AP1B1, APBB1IP, APLP1, APOLD1, AQP6, AQP9, AREG, ARHGAP1, ARHGDIB, ARHGEF3, ARL15, ARPC1B, ARPC2, ARPC5, ARPC5L, ASB9, ASPHD1, ATOX1, ATP13A4, ATP1A1, ATP6V0B, ATP6V0C, ATP6V0D2, ATP8B1, B3GNT2, BAIAP2L1, BATF3, BCL11A, BCL2A1, BDKRB2, BICDL1, BIK, BLOC1S6, BTK, C10orf90, C11orf87, C1orf162, C1orf21, C3orf52, C5AR1, C8G, CA12, CA2, CA4, CADM3, CALML6, CAPG, CAPN14, CAPN2, CASP4, CCDC80, CCKBR, CCL13, CCL14, CCL2, CCL20, CCL21, CCL3, CCL4, CCL5, CCN2, CCND3, CCNYL1, CCR7, CCRL2, CD300LB, CD48, CD55, CD58, CD59, CD70, CD80, CD82, CD86, CD93, CDA, CDCP1, CDH20, CDKN1A, CDO1, CDS2, CFAP210, CFAP263, CFL1, CFL2, CFP, CH25H, CHMP4B, CHRNA6, CIB4, CIDEC, CKAP2L, CKB, CLCF1, CLDN4, CLEC14A, CLEC5A, CLEC7A, CLIC2, CLIC4, CLIP4, COL13A1, COLEC10, CORO1A, COXFA4L3, CP, CRACDL, CSF1, CSF2RA, CSF2RB, CSF3R, CTNNAL1, CXCL10, CXCL14, CXCL8, CYCS, CYLD, CYP27B1, CYP51A1, CYSLTR2, CYYR1, DAPK3, DAPP1, DAW1, DCLK1, DGKG, DIPK2B, DMP1, DNAH17, DNASE1L3, DOC2B, DOCK4, DPYS, DRAM1, DUSP18, DUSP6, ECSCR, EIF4A1, EIF4E, EIF4EBP1, ELOVL1, ELOVL7, EML6, ENTREP1, ERC2, EREG, ERG, ERGIC1, ERP27, EVA1C, EXOC3L1, EXOSC4, EXT1, F2R, FAM110A, FAM110D, FAM167B, FAM20B, FANK1, FAP, FAR2, FBP1, FCAR, FEZF2, FFAR2, FGF18, FGL1, FGL2, FITM2, FLT1, FLVCR2, FOSL1, FOXF1, FSTL3, FXYD5, GALNT18, GALNT3, GALNT5, GBP5, GCH1, GDAP1L1, GFI1, GFRA1, GHR, GLUL, GMFG, GNG11, GNGT2, GPR3, GPR34, GPR55, GPR65, GPRC5A, GPSM2, GRAMD1A, GRIN2C, GZMB, HAO1, HAO2, HAPLN3, HBEGF, HCLS1, HK2, HMGA1, HPCAL1, HPCAL4, HR, HRH2, HSD17B12, HSD3B7, HYAL2, ICAM1, ICAM5, IER3, IFRD1, IGSF6, IL10RA, IL18R1, IL19, IL1B, IL1R2, IL1RN, IL23A, IL2RG, IL33, IL33R, IL36G, IL37, IL3RA, ILK, INPP5D, INSIG1, ITGA2, ITGA5, ITGAM, ITIH4, ITPKC, ITPR3, ITPRIPL1, JPH1, KCNC4, KCNJ2, KCNK3, KCTD10, KIFC3, KITLG, KLK1, KRT17, LAMC2, LAP3, LARGE1, LBH, LCLAT1, LCP1, LCP2, LIF, LIMK1, LMCD1, LMO2, LPAR6, LRG1, LRRC25, LRRC59, LRRC8C, LTB4R, LUZP2, LY6E, LYN, LYVE1, LYZ, MAGEB18, MAL2, MALL, MAMLD1, MAN1A1, MAP1B, MAPKAPK3, MAPRE3, MCAM, MCEMP1, MEFV, METTL1, MICAL2, MLLT11, MMP1, MMP12, MRAP, MRC1, MRPS6, MS4A7, MSN, MSTO1, MYL12A, MYLK, MYO1C, MYO1E, MYO3A, MYOF, NAA10, NABP1, NANS, NCF2, NCF4, NCR3LG1, NDUFAF2, NFKBIB, NIPAL2, NIPAL4, NLRP1, NMI, NOS3, NPAS4, NRIP3, NUP210, NXN, NXPH3, OLR1, OSM, OSMR, P2RY12, P2RY13, P2RY2, P4HA3, PAQR5, PARVG, PCDH17, PDE4B, PDE4D, PDE6H, PDGFA, PDLIM4, PDLIM5, PEA15, PECAM1, PFKFB3, PFKP, PFN1, PGPEP1, PHC2, PHLDA1, PIP, PKIB, PKP2, PLA2G4E, PLA2G7, PLAC1, PLAU, PLAUR, PLEK, PLK3, PMEPA1, POU2F2, PPIF, PPP1R1A, PROCR, PRSS23, PRSS56, PRSS57, PTGER2, PTGES, PTPN12, PTPN22, PTPRN, PVR, QRFP, RAB20, RAB7B, RAC2, RAD1, RALB, RAMP3, RAP2A, RASGEF1A, RASL10B, RCAN1, REEP1, RELA, REM2, RGCC, RGS18, RHBDL3, RHOD, RIPK2, RND1, ROMO1, RPL22L1, RRM2, RYR1, S100A2, S100A9, S100P, SACS, SAMSN1, SANBR, SASH3, SDC1, SDC4, SDF2L1, SELL, SELP, SEMA3F, SEMA7A, SERINC2, SERINC3, SERPINA1, SERPINB10, SERPINE1, SH2D5, SH3BP2, SHANK1, SIGIRR, SIN3B, SLA, SLAMF6, SLAMF9, SLC11A1, SLC16A12, SLC16A6, SLC17A9, SLC1A1, SLC1A4, SLC20A1, SLC25A37, SLC25A5, SLC2A1, SLC35E4, SLC35G2, SLC39A12, SLC39A14, SLC41A2, SLC46A2, SLC46A3, SLC4A10, SLC6A12, SLC7A1, SLC7A5, SLC8A3, SLCO2A1, SMAD7, SMIM3, SMOX, SMPDL3A, SMTN, SNAP25, SNRPF, SNX10, SNX25, SOD2, SPI1, SPINK5, SPINT1, SPRY1, SPRYD3, SRC, SRGN, SRPK3, ST6GALNAC5, STAC2, STIM1, STK38L, STX11, SWAP70, SYT12, SYT16, SYT6, SYT7, SYTL2, TAFA4, TAGLN, TAGLN2, TAPT1, TCF23, TCIRG1, TEAD4, TEK, TESPA1, TET3, TF, TFAP2C, TGM2, TGM3, THRB, TIAM2, TIGIT, TIMP1, TJP2, TKT, TLL1, TM4SF18, TMEM106C, TMEM150B, TMEM150C, TMEM156, TMEM178A, TMEM26, TMEM63B, TMOD1, TNC, TNFAIP3, TNFAIP6, TNFRSF12A, TNFSF9, TNIK, TNIP3, TPI1, TPM1, TPM2, TPM4, TPST1, TREM1, TRIB3, TRIM72, TRMT9B, TSPAN13, TUBB3, TUBB6, TXN, TYROBP, UBE2N, UNC45B, UPK1B, USP12, USP14, VASH2, VASP, VCL, VDR, VEGFC, VMP1, WARS1, WDR1, WNT1, YOD1, YWHAH, ZPR1
Column: 12864_2017_4084_MOESM6_ESM.xlsx-Figure_3-Unnamed_8

Genes (45): ANO5, ASCC2, ATP2A3, B3GALT6, BAP1, CCDC134, CEMIP2, CITED1, CLCN1, CMTM6, CSRNP3, DCHS2, DNAJA2, ELL2, FAABTP, FAM110B, FAM43A, FKRP, FOSL2, FREM2, FZD5, GCLC, HACD3, HNF4A, KIF5C, KLHL21, MAP3K9, MIEF2, MRC2, NFIL3, PCSK1N, PLEKHM3, RASEF, SH2D6, SLC11A2, SLC31A2, SORT1, TBL2, TMEM65, TNFRSF11B, TPBG, TRIM63, TRPC4, XK, ZFYVE27
Column: 12864_2017_4084_MOESM6_ESM.xlsx-Figure_3-Unnamed_9

Genes (5): ADM5, C5AR2, DEPP1, TTC9, ZSWIM4
Column: 12864_2017_4084_MOESM6_ESM.xlsx-Figure_3-Unnamed_10

Genes (1289): AAAS, AASDHPPT, ABCB9, ABCC3, ABCD1, ABCF1, ABCG2, ABHD1, ABHD8, ABRACL, ABT1, ACER3, ACKR2, ACSL3, ACSL4, ACSL5, ACTA1, ACTC1, ACTR2, ADAMTS5, ADAMTS7, ADAMTS9, ADAMTSL1, ADAMTSL2, ADAR, ADCY9, ADD1, ADGRG1, ADGRL2, ADGRL4, ADORA2A, ADPRS, ADRA2A, AEBP1, AFP, AGAP3, AGBL3, AGFG1, AGO2, AGPAT5, AIDA, AKAP4, ALAD, ALCAM, ALDOB, ALG12, ALG14, ALKAL1, ALOXE3, ALYREF, AMBRA1, AMD1, AMOTL2, ANGPTL4, ANKH, ANKRD1, ANKRD13C, ANKRD46, ANKRD66, ANO2, ANTXR2, ANXA2, ANXA5, AP1B1, AP3S1, APBA2, APBB1IP, APLP1, APLP2, ARAF, ARAP1, AREG, ARHGAP1, ARHGAP15, ARHGAP17, ARHGEF39, ARL4A, ARMC10, ARMC5, ARMC6, ARMH4, ARPC1B, ARPC2, ARPC5, ARRDC3, ARSD, ASB5, ASMTL, ASNSD1, ASPHD1, ASPM, ASRGL1, ATG9A, ATL1, ATN1, ATP13A2, ATP13A4, ATP1B2, ATP2B1, ATP6V1C1, ATP7B, ATPAF1, AZIN1, B3GNT7, BACH1, BAIAP2L1, BAK1, BBS2, BBS9, BCAM, BCAS1, BCCIP, BCHE, BCL2A1, BCORL1, BDKRB2, BGN, BIN1, BIRC3, BLOC1S6, BMPR1B, BRD2, BRIX1, BSG, BTBD6, BZW1, BZW2, C10orf90, C11orf91, C1GALT1, C1QB, C1QC, C1QTNF1, C1R, C1RL, C1orf115, C1orf116, C1orf122, C1orf198, C1orf21, C20orf96, C5orf22, C8A, CA12, CA8, CAB39L, CABIN1, CACNA1B, CACNA1G, CACNB2, CACNG2, CALCOCO1, CAMK2G, CAPG, CAPN1, CAPN14, CAPS, CAPZA1, CARM1, CAVIN1, CBFA2T3, CBX3, CBX4, CC2D1A, CCDC102B, CCDC110, CCDC141, CCDC149, CCDC8, CCDC97, CCKBR, CCL13, CCL20, CCL25, CCL3, CCN5, CCND2, CCNJ, CCNK, CCNYL1, CCR7, CCT2, CCT6A, CD2, CD248, CD300E, CD55, CD58, CD59, CD70, CD99, CDC20, CDC42EP1, CDC42EP3, CDC42SE1, CDCP1, CDH13, CDH16, CDH2, CDH20, CDK14, CDK4, CDKN1A, CDO1, CDS2, CEACAM20, CEBPB, CELSR2, CEND1, CEP20, CERCAM, CES2, CFAP263, CFAP70, CFL1, CFL2, CHERP, CHKA, CHMP4B, CHPF2, CHRM4, CHRNA6, CHST14, CIBAR2, CIDEC, CIMAP1B, CITED2, CKAP2L, CKB, CLCF1, CLCN7, CLDND1, CLEC5A, CLEC7A, CLIC2, CLIC4, CLIP2, CLIP4, CLMP, CLN5, CLPTM1, CLSTN1, CLUH, CNNM3, CNOT6, CNTFR, CNTN2, CNTN5, COL1A1, COL8A1, COL8A2, COLEC11, COQ3, COQ8A, CORO1C, CORO2B, COX6A2, CPT1A, CRB1, CREB3L1, CRTAP, CRTC2, CSF1, CSF2RA, CSRP2, CTF1, CTNNAL1, CTNNB1, CTPS1, CUL4A, CXCL16, CXCL8, CYB5D2, CYB5R2, CYCS, CYFIP2, CYLD, CYP1B1, CYP27B1, CYP2U1, CYRIA, CYSLTR2, CYTL1, DAB2, DAB2IP, DAPP1, DCLK1, DCTN1, DCUN1D4, DDIT4L, DDR1, DDX21, DDX39A, DDX60, DEDD2, DENND2C, DENR, DERL3, DEXI, DGAT1, DGKD, DGKG, DHRS3, DIMT1, DISP3, DMP1, DNAH5, DNAJB1, DNAJC15, DNAJC2, DNAJC22, DNASE1, DOP1B, DOT1L, DPH7, DPM1, DPP7, DPYS, DRC10, DTWD1, DTX2, DUSP11, DUSP18, DUSP6, E2F5, EAF1, EBNA1BP2, ECE1, ECM1, ECSCR, EEFSEC, EFCAB10, EFCAB6, EFNB1, EHD2, EHMT2, EIF2AK3, EIF2S1, EIF2S2, EIF3J, EIF4A1, EIF4E, ELF3, ELOC, ELOF1, ELOVL1, ELOVL7, EMB, EMID1, EMILIN1, ENAH, ENG, ENGASE, ENOPH1, ENOX1, ENPP2, ENPP6, ENTREP3, EPB41L4A, EPHX3, EPN1, ERBB2, EREG, ERGIC1, ERLIN1, ERP27, ESR1, ESYT2, ETFBKMT, EVA1C, EXD1, EXOSC8, EXT1, EXTL1, EZR, F2R, FADS2, FADS6, FAM110A, FAM120B, FAM13A, FAM177A1, FAM193A, FAM20B, FAM220A, FAM3A, FAM53C, FANK1, FAP, FASLG, FATE1, FBL, FBLN2, FER1L6, FGL2, FITM2, FIZ1, FLNB, FLT4, FLVCR2, FMO5, FOS, FOSL1, FRMD4B, FSD1, FSHR, FSTL3, FYB1, FZD8, G3BP1, GAA, GALNT1, GALNT10, GALNT17, GAMT, GAR1, GAS1, GATA2, GCH1, GCN1, GCNT7, GDAP1L1, GDI2, GFI1, GFM2, GFRA1, GHDC, GINM1, GK5, GLB1L, GLUL, GLYAT, GMFG, GNAI3, GNAS, GNG7, GNGT2, GNL2, GOLM2, GPATCH4, GPC1, GPIHBP1, GPN3, GPR137, GPR161, GPR3, GPR55, GPRASP3, GPRC5A, GPSM1, GPT, GPX3, GRN, GSPT1, GUCY1A2, GYS1, GZF1, GZMA, GZMB, GZMK, H2BC18, HAO1, HAPLN3, HAS2, HAVCR1, HBEGF, HCN1, HDAC3, HDAC5, HDGF, HEXIM1, HFM1, HIVEP3, HK2, HMGA1, HNMT, HNRNPA1, HNRNPA3, HNRNPDL, HOXB8, HPCAL1, HPCAL4, HPN, HR, HRH2, HSD11B2, HSF1, HSPA4, HSPG2, HYAL3, HYDIN, IARS1, IARS2, IER2, IFI44L, IFRD1, IFT122, IGDCC3, IGDCC4, IGFBPL1, IGSF1, IGSF8, IKBKG, IL15RA, IL16, IL17RA, IL19, IL1R2, IL1RN, IL23A, IL2RA, IL33R, IL36G, IL37, ILF2, ILK, INA, INCENP, INHBA, INIP, INPP1, INSIG2, INSL3, INSYN1, INTS15, INTS5, INTS9, IQGAP1, IRF2BP1, IRF2BP2, IRF2BPL, IRF7, IRS2, ISG15, ISLR, ITGA2, ITGA5, ITGAD, ITGAE, ITGB1, ITGB5, ITPKC, ITPRIPL1, JADE2, JPH1, JUN, JUND, KANK2, KANK4, KCNF1, KCNH1, KCNH4, KCP, KCTD10, KCTD3, KCTD6, KDM2A, KIAA1210, KIF23, KIRREL1, KITLG, KLHL22, KLHL36, KLHL38, KPNA3, KPNB1, KRT17, LAMC2, LAMP1, LAP3, LARP6, LARS2, LBH, LCLAT1, LCN8, LDOC1, LGALS3, LGALS3BP, LIMA1, LIMK1, LIMS1, LIPC, LIPE, LIPT1, LMCD1, LMLN, LNPK, LRFN2, LRFN3, LRIG1, LRIG3, LRP5, LRRC46, LRRC4C, LRRC59, LRRC8B, LRRC8C, LRRK2, LSM5, LSM6, LSM7, LSR, LTB4R, LTBP3, LTBP4, LTBR, LYAR, LYPLA1, LYZ, MAEL, MAGEB18, MAGEF1, MAGOHB, MAL2, MALL, MAML3, MAMLD1, MANBA, MAP1B, MAP1S, MAP2K5, MAP3K10, MAP6, MAPK15, MAPK7, MAPKAPK3, MAPRE1, MARK4, MAT1A, MBIP, MBOAT7, MCEMP1, MCFD2, MCM10, MED15, MED25, MED4, MEGF6, MELK, MEPCE, METAP2, METRNL, METTL1, MFHAS1, MFSD12, MFSD2A, MGAT4C, MICAL2, MIOX, MITF, MIX23, MKKS, MLIP, MLLT11, MME, MMP1, MMP12, MMP2, MMP9, MNT, MOB2, MOSPD2, MOV10L1, MPHOSPH6, MPP1, MRAP, MRPL17, MRPS10, MSTO1, MSX2, MTHFD1L, MVB12B, MX1, MYC, MYH14, MYL12A, MYL9, MYLIP, MYLK, MYO1B, MYO1E, MYO3A, MYO6, MYOF, MYRFL, NAA50, NADSYN1, NBEAL1, NCDN, NCLN, NCSTN, NDFIP2, NDP, NDRG1, NDUFAF2, NDUFAF4, NEDD9, NEK2, NELFA, NETO2, NEURL3, NFKBIB, NGDN, NGEF, NIFK, NINJ1, NIP7, NIPAL2, NIPAL4, NKX2-5, NLE1, NLRP1, NOL4L, NOL6, NOL7, NOLC1, NOP2, NOP56, NOP58, NOPCHAP1, NPAS4, NPB, NPDC1, NPRL3, NRG1, NRIP3, NTM, NUAK2, NUCB1, NUCKS1, NUCLEOLIN, NUP210, NWD1, NXPH3, OASL, ODAD1, ODC1, OGFR, OLFML2A, ORC2, ORC4, OS9, OSBPL10, OTUD5, OTUD6B, P2RY12, P2RY13, P2RY2, P3H1, PABPC4, PACRGL, PACSIN2, PAK1IP1, PALM3, PAMR1, PAOX, PAPPA, PAQR3, PAQR5, PARD6B, PARG, PARP1, PBX3, PC, PCDH12, PCDH17, PCDH7, PCDHGC5, PCED1A, PCED1B, PCGF2, PCMTD2, PCSK2, PCSK6, PDCL3, PDE10A, PDE4B, PDE4D, PDE9A, PDGFA, PDGFB, PDK2, PDLIM2, PDLIM4, PDLIM5, PDPN, PELI2, PELP1, PFKFB2, PFKFB3, PFKL, PFKM, PGAP1, PGAP6, PGM1, PGPEP1, PHC2, PHF8, PHLDA1, PHYHIPL, PIAS2, PIAS4, PIGM, PIGQ, PIGW, PIK3CB, PIM2, PINX1, PIP, PITPNB, PITPNC1, PKIB, PLA2G6, PLA2G7, PLAC1, PLAUR, PLB1, PLBD1, PLBD2, PLD3, PLEK, PLEK2, PLEKHA7, PLEKHH3, PLPP7, PLXNB2, PLXNC1, PML, PMP22, POFUT1, POLR3D, POMT2, POT1, POU6F1, PPBP, PPFIBP2, PPID, PPIF, PPIP5K1, PPP1R10, PPP1R1A, PPP1R9B, PRELP, PRKAA2, PRKACA, PRKCSH, PRKD2, PRLR, PRMT1, PRMT2IP, PROCR, PROSER2, PRPSAP1, PRR12, PRRC2A, PSAP, PSD2, PSMD12, PSMG1, PSTK, PTGES, PTGFRN, PTGIS, PTH1R, PTK2B, PTP4A3, PTPN12, PTPN22, PTPN5, PTPRN, PVR, PWP1, PXN, PYGB, QRSL1, RAB11B, RAB30, RAB42, RAD21L1, RADX, RALB, RAMAC, RANBP1, RANGAP1, RANGRF, RAP1GAP2, RAP2A, RAPGEF3, RARG, RASD2, RASGEF1A, RASGRP3, RASL10B, RBM10, RBM8A, RDH10, RDH13, RDH16, REEP1, RELL2, RETREG2, RHOD, RHOF, RIN2, RIN3, RIOK2, RIOX2, RIPK3, RIPOR2, RMDN2, RNASE4, RND1, RNF111, RNF215, RNF34, RNF7, RNGTT, ROBO4, RPF2, RPL22L1, RPP40, RPS24, RRAGD, RRAS2, RRBP1, RRH, RRM2, RRP8, RTP4, RUNX2, RYR1, S100A2, S100A6, SACK1H, SACS, SALL2, SAMD1, SAMSN1, SANBR, SARNP, SART1, SATB2, SBK2, SCAF1, SCAND1, SCAP, SCCPDH, SCN2A, SCPEP1, SCUBE1, SDC1, SDC4, SDF4, SEC23B, SEC61G, SELP, SEMA3B, SEMA3D, SEMA4C, SEMA6C, SERINC2, SERINC3, SERPINB10, SERPINB2, SERPINB5, SERPINE1, SERPING1, SESN2, SESN3, SF1, SF3A1, SF3B6, SFRP1, SGCA, SGSH, SH2D5, SH3GL2, SH3GL3, SH3PXD2B, SHANK1, SHISA7, SHISAL1, SHMT2, SHROOM3, SIDT1, SIK3, SIN3B, SIPA1L3, SKI, SKIC2, SLA, SLAMF6, SLAMF8, SLC13A5, SLC16A12, SLC16A6, SLC1A1, SLC1A4, SLC20A1, SLC22A17, SLC22A5, SLC22A6, SLC24A3, SLC25A14, SLC25A19, SLC25A23, SLC25A37, SLC25A46, SLC25A5, SLC26A2, SLC26A6, SLC27A1, SLC29A2, SLC29A4, SLC2A1, SLC2A10, SLC30A2, SLC35F6, SLC36A4, SLC38A10, SLC38A7, SLC39A14, SLC39A6, SLC39A8, SLC41A2, SLC44A3, SLC46A2, SLC4A10, SLC5A6, SLC7A1, SLC7A4, SLC7A5, SLC8A3, SLMAP, SLX4, SMAD2, SMAD7, SMARCE1, SMIM3, SMO, SMOX, SMPD4, SMTN, SNAP25, SNCAIP, SNPH, SNRPA1, SNRPF, SNRPG, SNTB1, SNX10, SNX25, SNX30, SNX33, SOD2, SOST, SOX18, SP2, SPATA6L, SPHK2, SPINK2, SPINK5, SPINT1, SPOCK2, SPON1, SPOP, SPRYD7, SPTAN1, SRC, SREBF1, SRGN, SRSF3, SSB, SSTR1, STAC2, STIM1, STK17A, STK38, STK38L, STX4, SULF1, SULF2, SULT1C2, SUPT5H, SUV39H2, SWAP70, SYAP1, SYNC, SYNCRIP, SYPL2, SYT16, SYT5, SYT6, SYTL2, TAF1B, TAFA4, TAGAP, TAGLN, TANGO2, TAPT1, TARS1, TARS3, TATDN1, TAX1BP3, TBC1D10B, TBC1D17, TBC1D9B, TBCC, TBX19, TBX2, TCF23, TCF25, TEAD4, TESK1, TESK2, TET1, TET3, TF, TFAP2C, TFE3, TGFBR1, TGM2, TGM3, THBD, THBS3, THRB, TIAM2, TIGD1, TIGIT, TIMM17A, TIMM29, TIMM8A, TIMP2, TIMP3, TIPARP, TJP2, TKFC, TKT, TLE4, TLL1, TLR5, TM7SF2, TM9SF4, TMA16, TMEM123, TMEM129, TMEM143, TMEM150C, TMEM156, TMEM175, TMEM183A, TMEM192, TMEM205, TMEM210, TMEM215, TMEM25, TMEM38A, TMEM45A, TMEM61, TMEM63A, TMEM88, TMEM94, TMOD1, TNC, TNFAIP6, TNFRSF12A, TNFRSF9, TNFSF9, TNIK, TNRC18, TNS3, TOB1, TOP3B, TOPAZ1, TP53INP1, TPM1, TPM2, TPM4, TPRKB, TPST1, TRANK1, TRAPPC6B, TRAPPC9, TREM1, TREML2, TRIM11, TRIM25, TRIM46, TSC22D4, TSPAN32, TSPYL4, TSTD1, TTC23, TTC27, TTC32, TTC38, TTC8, TTLL6, TTPAL, TUB, TUBA4A, TUBB, TUBB2B, TUBB3, TUBB4B, TWF1, TXN, TXNRD1, TYW2, UAP1, UBA1, UBE2A, UBE2D3, UBE2E2, UBE2N, UBE2V2, UCHL5, UFM1, UMOD, UNC45B, UPB1, URGCP, USH1C, USO1, USP19, USP2, USP21, UST, UTP23, VASN, VAT1L, VAV2, VBP1, VCL, VEPH1, VGLL4, VPS26B, VPS54, WARS1, WDFY2, WDFY4, WDR12, WDR3, WDR43, WDR46, WDR6, WDR86, WFIKKN2, WFS1, WNK2, WNT1, WNT2, WNT4, WNT7A, WWP2, XAF1, XG, XPA, XPOT, XRN2, YJU2B, YLPM1, YOD1, YWHAH, YWHAQ, YWHAZ, YY1, ZBTB16, ZBTB18, ZER1, ZFP64, ZFYVE28, ZNF114, ZNF185, ZNF358, ZNF385A, ZNF385B, ZNF503, ZNF574, ZNF575, ZNF630, ZNF646, ZNF668, ZNF821, ZPR1, ZRANB3, ZSCAN26, ZSCAN31, ZWILCH
Column: 12864_2017_4084_MOESM6_ESM.xlsx-Figure_4-All_genes_luteolysis_over_antigestagen_contrast_1

Paper: PMC5618722 (part 2 of 5)
